Paper: PMC6888259
Gene lists read by software from the paper's tables and supplementary files (Rummagene). Names were converted to human gene symbols, whatever the organism studied; row order is not kept.

Column: ol-18-06-6475.nxml--Gene_name
Caption: the manufacturer's instructions. The primers were designed and synthesized by Sangon Biotech Co., Ltd. (**Table I**)  Primer sequence for reverse transcription-quantitative PCRGAPDHGRP78PERKCHOPJNKATF6LC3-II/IBaxBcl-2
Genes (7): HSPA5, GAPDH, DDIT3, MAPK8, EIF2AK3, BCL2, ATF6
